Paper: PMC4356010
Source: Rummagene, which extracts columns of genes from supplementary tables. Genes are given as human symbols even where the study used another organism, and not in the table's order.

Column: v1.xml-Table_1_1-Protein
Genes (27): MCOLN1, MCOLN2, MCOLN3, PKD2, PKD2L1, PKD2L2, TRPA1, TRPC1, TRPC3, TRPC4, TRPC5, TRPC6, TRPC7, TRPM1, TRPM2, TRPM3, TRPM4, TRPM5, TRPM6, TRPM7, TRPM8, TRPV1, TRPV2, TRPV3, TRPV4, TRPV5, TRPV6
